Source: Rummagene, which extracts columns of genes from supplementary tables. Genes are given as human symbols even where the study used another organism, and not in the table's order.

Genes (26): DSP, EIF4A1, FKBP4, HMGCS1, HNRNPF, HSP90AA1, HSPA1A, HSPA4, HSPA8, HSPH1, LMNB1, MYH9, NPM3, NSFL1C, PLIN3, RBBP7, RPSA, TTC1, TUBB, TUBB4B, TUBB6, UBQLN1, VCP, VIM, YWHAQ, YWHAZ
Column: pone.0080313.s006.pdf-0-Unnamed_1
Caption: listed in Table 1 (more detailed MS data, including Mascot Score, are provided in **Table S1**)  Detailed MS data including the Mascot Scores of the proteins identified in the 2D gel experiment. (PDF)  Click here for additional data file

Paper: PMC3840018
